Gene lists read by software from the paper's tables and supplementary files (Rummagene). Names were converted to human gene symbols, whatever the organism studied; row order is not kept.

Genes (80): AFDN, ARHGAP21, ARHGAP23, ARHGEF1, ARHGEF11, ARHGEF12, CASK, CD2AP, CDC42, CDH1, CTNNA1, CTNNA2, CTNNA3, DLG5, DVL1, DVL2, DVL3, ERBB2, FRMPD1, FRMPD3, FRMPD4, HTRA1, HTRA2, HTRA3, HTRA4, LDB3, LIN7A, LIN7B, LIN7C, LRRC1, LRRC7, MAGI1, MAGI2, MAGI3, MAST1, MAST2, MAST4, MPDZ, MPP2, MPP7, MYL12A, MYL9, MYO18A, PALS1, PATJ, PDLIM7, PDZD2, PDZD4, PDZD8, PDZRN3, PDZRN4, PICK1, PSD, PSD2, PSD3, PSD4, PSMD9, PTPN4, RAC1, RAC2, RAC3, RAP1A, RAP1B, RAPGEF2, RAPGEF6, RGS12, RHPN1, RHPN2, RIMS1, RIMS2, SH3KBP1, SNTG1, SNTG2, SNX27, TAX1BP3, TIAM1, TJP1, TJP2, USH1C, WHRN
Column: 41419_2020_2342_MOESM5_ESM.xlsx-Sheet1-Human_homolog_symbol_s
Caption: regulate the collective migration of normal and cancer cells. The majority of Drosophila PDZ- (PSD95/Dlg/ZO**1**)  Supplemental Table 1

Paper: PMC7044427
